Paper: PMC11383186
Source: Rummagene, which extracts columns of genes from supplementary tables. Genes are given as human symbols even where the study used another organism, and not in the table's order.

Column: jciinsight-9-178650-s212.pdf-17-Figure
Genes (6): IL10, IL2, IL3, IL4, IL6, IL9

Column: jciinsight-9-178650-s212.pdf-23-Figure
Genes (5): IL10, IL13, IL4, IL6, IL9
